Paper: PMC11471619 (part 3 of 5)
Gene lists read by software from the paper's tables and supplementary files (Rummagene). Names were converted to human gene symbols, whatever the organism studied; row order is not kept.

Column: 41587_2023_2030_MOESM3_ESM.xlsx-Supp_Data_5__YnPal_KO-Unnamed_5
Genes (1465): AAMP, AARS1, AASDHPPT, ABCD3, ABCE1, ABCF1, ABCF2, ABHD17B, ACAA1, ACAA2, ACACA, ACAD9, ACADM, ACAT1, ACIN1, ACLY, ACO2, ACOT7, ACP1, ACSL3, ACTB, ACTN1, ACTN4, ACTR1A, ACTR2, ACTR3, ADAR, ADH5, ADK, ADRM1, ADSL, ADSS2, AFG3L2, AGK, AGL, AGPS, AHCY, AHNAK, AHSA1, AIFM1, AIMP1, AK1, AK2, AKAP12, AKR1A1, AKR1B1, ALDH18A1, ALDH1B1, ALDH1L2, ALDH2, ALDH7A1, ALDH9A1, ALDOA, AMOT, ANAPC7, ANLN, ANP32A, ANP32B, ANP32E, ANXA11, ANXA5, ANXA6, ANXA7, AP1AR, AP1B1, AP1G1, AP2A1, AP2A2, AP2B1, AP2M1, AP3B1, AP3D1, APEX1, API5, APMAP, APRT, ARCN1, ARF4, ARF6, ARHGDIA, ARL1, ARL13B, ARL15, ARL3, ARPC2, ARPC3, ARPC5, ASNS, ASS1, ATAD3A, ATG3, ATIC, ATP11B, ATP1A1, ATP2A2, ATP5F1A, ATP5F1B, ATP5F1C, ATP5PB, ATP5PD, ATP5PO, ATP6V0A2, ATP6V1A, ATP6V1B2, ATXN10, ATXN2L, AUP1, B4GALT1, B4GAT1, BANF1, BAZ1A, BAZ1B, BCAP31, BCCIP, BCLAF1, BLMH, BLVRA, BMS1, BOP1, BPNT1, BRD2, BRIX1, BROX, BUB3, BYSL, BZW1, BZW2, C11orf98, C1QBP, CA2, CACYBP, CAD, CALD1, CALR, CAND1, CANX, CAP1, CAPN2, CAPRIN1, CAPZA1, CAPZB, CARS1, CAV1, CBR1, CBS, CBX1, CBX3, CBX5, CCAR1, CCAR2, CCDC22, CCDC47, CCNB1, CCT2, CCT3, CCT4, CCT5, CCT6A, CCT7, CCT8, CD276, CD2BP2, CD63, CD81, CD9, CD99, CDC123, CDC27, CDC37, CDC42, CDC5L, CDK5, CEBPZ, CFAP20, CFL1, CHCHD3, CHD1, CHD4, CHERP, CHORDC1, CIAPIN1, CISD2, CKAP2, CKAP4, CKAP5, CKB, CLASP2, CLCC1, CLGN, CLIC1, CLIC4, CLPB, CLTA, CLTC, CLUH, CMPK1, CNDP2, CNN3, CNOT1, CNOT9, COIL, COPA, COPB1, COPB2, COPE, COPG1, COPG2, COPS2, COPS3, COPS4, COPS5, COPZ1, CORO1C, COTL1, COX4I1, COX5B, COXFA4, CPD, CPNE3, CPSF3, CPSF6, CPT2, CRKL, CS, CSDE1, CSE1L, CSNK1A1, CSNK1G3, CSTB, CSTF2, CSTF2T, CSTF3, CTBP2, CTH, CTNNA1, CTNND1, CTPS1, CTR9, CTTN, CUL1, CUL3, CUL4B, CUL5, CXADR, CYB5B, CYB5R3, CYC1, CYCS, CYFIP1, CYP51A1, CYRIB, DAGLB, DAP3, DARS1, DARS2, DBN1, DBNL, DBT, DCD, DCPS, DDB1, DDX1, DDX10, DDX17, DDX18, DDX20, DDX21, DDX23, DDX24, DDX27, DDX39A, DDX39B, DDX42, DDX46, DDX5, DDX50, DDX52, DDX56, DDX6, DEGS1, DEK, DENR, DHFR, DHX15, DHX30, DHX36, DHX9, DIAPH1, DIMT1, DIS3, DKC1, DLAT, DLD, DLST, DNAJA1, DNAJA2, DNAJB1, DNAJC2, DNAJC5, DNAJC7, DNAJC9, DNM1L, DNM2, DNMT1, DNTTIP2, DRG1, DRG2, DSC1, DSC2, DSG1, DSG2, DSP, DSTN, DTYMK, DUT, DYNC1H1, DYNC1I2, DYNC1LI1, DYNC1LI2, DYNLL1, EBAG9, EBNA1BP2, ECE1, ECHS1, ECI2, EDC4, EEF1A2, EEF1B2, EEF1D, EEF1G, EEF2, EFR3A, EFTUD2, EIF2A, EIF2AK2, EIF2B1, EIF2B3, EIF2S1, EIF2S2, EIF3A, EIF3B, EIF3D, EIF3E, EIF3F, EIF3G, EIF3H, EIF3I, EIF3J, EIF3K, EIF3L, EIF3M, EIF4A1, EIF4A3, EIF4B, EIF4E, EIF4G1, EIF4G2, EIF4H, EIF5, EIF5B, ELAC2, ELAVL1, ELOB, ELOC, ELP1, ENO1, EPB41L2, EPB41L3, EPHX1, EPRS1, EPS15L1, ERGIC2, ERGIC3, ERH, ERLIN2, ERP29, ERP44, ESD, ESYT1, ETF1, ETFA, ETFB, EWSR1, EXOSC10, EXTL2, EZR, FABP5, FAF2, FAM120A, FAM162A, FANCD2, FANCI, FARSA, FARSB, FASN, FASTKD4, FAU, FBL, FDPS, FEN1, FERMT2, FH, FHL1, FIS1, FKBP10, FKBP1A, FKBP3, FKBP4, FKBP8, FLII, FLNA, FLNB, FLNC, FLOT1, FLOT2, FMR1, FSCN1, FTSJ3, FUBP1, FUBP3, FUS, FXR1, G3BP1, G3BP2, GABARAPL2, GALNT1, GALNT2, GANAB, GAPDH, GAPVD1, GAR1, GART, GATD3, GCN1, GDI1, GDI2, GEMIN5, GFM1, GFPT1, GGCT, GHITM, GIGYF2, GINS3, GLCE, GLG1, GLMN, GLO1, GLOD4, GLRX3, GLS, GLUL, GMFB, GMPS, GNA11, GNA13, GNAI2, GNAI3, GNAQ, GNAS, GNB1, GNL2, GNL3, GNPNAT1, GOLGA7, GOLGB1, GOLIM4, GORASP2, GOT1, GOT2, GPATCH4, GPI, GPM6A, GPS1, GRB2, GRPEL1, GSPT1, GSR, GSTM2, GSTM3, GSTO1, GSTP1, GTF2F1, GTF2I, GTF3C4, GTPBP1, GTPBP4, H1-0, H1-2, H3C15, H4C1, HACD3, HADH, HADHA, HADHB, HARS1, HAT1, HBS1L, HCCS, HCFC1, HDAC1, HDAC2, HDGF, HDGFL2, HDLBP, HEATR1, HELLS, HGS, HIBADH, HIBCH, HINT1, HK1, HK2, HLA-C, HM13, HMGB2, HMGB3, HMGCS1, HMOX2, HNRNPA0, HNRNPA2B1, HNRNPA3, HNRNPAB, HNRNPC, HNRNPD, HNRNPDL, HNRNPF, HNRNPH1, HNRNPH2, HNRNPH3, HNRNPK, HNRNPL, HNRNPM, HNRNPR, HNRNPU, HNRNPUL1, HP1BP3, HPRT1, HRAS, HSD17B10, HSD17B12, HSD17B4, HSDL2, HSP90AA1, HSP90AB1, HSP90B1, HSPA4, HSPA4L, HSPA5, HSPA8, HSPA9, HSPB1, HSPD1, HSPE1, HSPH1, HTATSF1, HYOU1, IARS1, IARS2, IDE, IDH1, IDH2, IDH3A, IDH3B, IDI1, IFNGR1, IGF2BP1, IGF2BP3, IGF2R, IK, ILF2, ILF3, IMMT, IMPDH1, IMPDH2, IPO5, IPO7, IPO9, IQGAP1, IRS4, ITM2B, ITPA, JAM3, JUP, KARS1, KHDRBS1, KHSRP, KIAA0319L, KIAA2013, KIDINS220, KIF11, KIF2A, KIF5B, KLC1, KLC2, KPNA2, KPNA3, KPNA4, KPNB1, KPRP, KRR1, KTN1, LAMTOR1, LANCL1, LAP3, LARP1, LARP4, LARP4B, LARS1, LARS2, LAS1L, LASP1, LBR, LCP1, LDHA, LDHB, LETM1, LIG3, LIMA1, LLPH, LMBRD1, LMNA, LMNB1, LMNB2, LNPEP, LONP1, LRPPRC, LRRC40, LRRC47, LRRC59, LRRFIP1, LSM2, LSM6, LSR, LTA4H, LUC7L2, LUC7L3, LYN, MACROH2A1, MACROH2A2, MAGED2, MAN1B1, MAP2K2, MAP4, MAPK1, MAPRE1, MAPRE2, MARCKS, MARCKSL1, MAT2A, MAT2B, MATR3, MCAM, MCCC1, MCM2, MCM3, MCM4, MCM5, MCM6, MCM7, MCMBP, MCTS1, MDC1, MDH1, MDH2, MEPCE, MESD, METAP2, MGME1, MIA3, MIF, MKI67, MLEC, MORF4L2, MPI, MPST, MRE11, MRPL11, MRPL12, MRPL15, MRPL20, MRPL34, MRPL44, MRPL46, MRPS2, MRPS23, MRPS27, MRPS35, MRPS5, MRPS9, MRTO4, MSH2, MSH6, MSN, MTA1, MTA2, MTAP, MTCH2, MTDH, MTHFD1, MTHFD1L, MTPN, MTREX, MTX1, MTX2, MYBBP1A, MYEF2, MYH10, MYH9, MYL6, MYO1D, MYO6, NAA10, NAA15, NAA50, NACA, NAE1, NAMPT, NANS, NAP1L1, NAP1L4, NAPA, NARS1, NASP, NAT10, NAXE, NCAM1, NCAPD2, NCAPG, NCAPH, NCBP1, NCKAP1, NDST1, NDUFA5, NDUFA9, NDUFAF4, NDUFB10, NDUFB3, NDUFB5, NDUFB9, NDUFS1, NDUFS2, NDUFV1, NDUFV2, NHLRC2, NIFK, NIP7, NKAP, NKRF, NLN, NNT, NOC2L, NOC3L, NOL11, NOLC1, NONO, NOP14, NOP16, NOP2, NOP56, NOP58, NOSIP, NPC1, NPEPPS, NPM1, NRAS, NSA2, NSDHL, NSF, NSUN2, NUCKS1, NUCLEOLIN, NUDC, NUDCD2, NUDT21, NUDT5, NUMA1, NUP107, NUP133, NUP153, NUP155, NUP205, NUP210, NUP214, NUP50, NUP62, NUP85, NUP88, NUP93, NUP98, NUTF2, NXF1, OAT, OGA, OGT, OLA1, OPA1, OSBP, OXSR1, P4HB, PA2G4, PABPC4, PABPN1, PACC1, PACSIN2, PAFAH1B1, PAFAH1B2, PAG1, PAICS, PAIP1, PAK2, PALM, PAPOLA, PAPSS1, PARK7, PARP1, PBK, PC, PCBP1, PCBP2, PCCA, PCCB, PCK2, PCMT1, PCNA, PDCD11, PDCD6IP, PDHA1, PDHB, PDIA3, PDIA4, PDIA6, PDLIM1, PDLIM5, PDS5A, PDS5B, PEBP1, PES1, PFAS, PFDN2, PFDN5, PFKL, PFKP, PFN1, PFN2, PGAM5, PGD, PGK1, PGM1, PGM2, PGM3, PGP, PGRMC1, PGRMC2, PHB1, PHF5A, PHF6, PHGDH, PI4K2A, PI4K2B, PIN1, PIN4, PIP4P1, PITPNB, PITRM1, PKM, PLAA, PLIN3, PLS3, PLSCR1, PNN, PNP, PNPT1, PODXL, POLA1, POLDIP3, POLE3, POLR1B, POLR2A, POLR2B, POP1, POR, PPA1, PPA2, PPAT, PPIA, PPIB, PPIF, PPIH, PPIL4, PPM1G, PPME1, PPP1CA, PPP1CC, PPP1R10, PPP1R12A, PPP2CA, PPP2R1A, PPP2R1B, PPP2R5D, PPP3R1, PPP4C, PPP5C, PPP6R3, PRDX1, PRDX2, PRDX3, PRDX4, PRDX5, PRDX6, PREP, PREPL, PRKAB1, PRKDC, PRMT1, PRMT5, PRP4K, PRPF19, PRPF3, PRPF38A, PRPF38B, PRPF4, PRPF40A, PRPF6, PRPF8, PRPS1, PRRC2C, PSAT1, PSIP1, PSMA1, PSMA2, PSMA3, PSMA4, PSMA5, PSMA6, PSMA7, PSMB1, PSMB3, PSMB5, PSMB7, PSMC1, PSMC2, PSMC3, PSMC4, PSMC5, PSMC6, PSMD1, PSMD10, PSMD11, PSMD12, PSMD13, PSMD14, PSMD2, PSMD3, PSMD4, PSMD6, PSMD7, PSMD8, PSME1, PSME2, PSME3, PSPC1, PTBP1, PTGES3, PTGFRN, PTK7, PTRH2, PUF60, PUM3, PWP2, PYCR1, PYCR2, PYGB, PYGL, RAB10, RAB11FIP1, RAB14, RAB3GAP2, RAB5C, RAB7A, RAB8A, RAC1, RACK1, RAD21, RAD23B, RAD50, RALY, RAN, RANBP1, RANBP2, RANGAP1, RAP1B, RAP2A, RAP2B, RAP2C, RARS1, RBBP4, RBBP7, RBM12, RBM14, RBM25, RBM26, RBM27, RBM28, RBM39, RBM8A, RCC1, RCC2, RCL1, RCN1, RDH11, RDX, RECQL, REEP5, RFC1, RFC2, RFC3, RFC4, RFC5, RFT1, RFX1, RHOA, RHOB, RIF1, RNASEH2B, RNF20, RNF40, RNH1, RNPEP, RO60, RP2, RPA1, RPA2, RPA3, RPF2, RPL10A, RPL11, RPL12, RPL13, RPL14, RPL15, RPL18, RPL18A, RPL19, RPL21, RPL22, RPL23, RPL23A, RPL24, RPL27, RPL27A, RPL28, RPL29, RPL3, RPL30, RPL31, RPL32, RPL34, RPL35, RPL35A, RPL36, RPL36AL, RPL37A, RPL38, RPL4, RPL5, RPL6, RPL7, RPL7A, RPL7L1, RPL8, RPL9, RPLP1, RPN1, RPN2, RPRD1A, RPS11, RPS12, RPS13, RPS14, RPS15A, RPS16, RPS17, RPS18, RPS19, RPS2, RPS20, RPS21, RPS23, RPS24, RPS25, RPS27, RPS28, RPS3, RPS3A, RPS5, RPS6, RPS6KA3, RPS8, RPS9, RPSA, RRAS2, RRBP1, RRM1, RRP1, RRP12, RRP1B, RSL1D1, RTCA, RTCB, RTF2, RTN4, RTRAF, RUVBL1, RUVBL2, S100A11, SACM1L, SAE1, SAFB, SAMHD1, SAMM50, SAP18, SARNP, SBDS, SCAMP1, SCAMP3, SCAMP4, SCARB1, SCARB2, SCARF2, SCD, SCFD1, SCP2, SCRIB, SCYL2, SDHA, SDHB, SEC13, SEC22B, SEC23A, SEC23IP, SEC31A, SEC61B, SEC61G, SEC62, SEC63, SERBP1, SERINC1, SERINC3, SERPINB6, SERPINH1, SF1, SF3A1, SF3A2, SF3A3, SF3B1, SF3B2, SF3B3, SF3B4, SF3B6, SFPQ, SFT2D3, SFXN1, SGTA, SH3GL1, SH3GLB1, SHMT2, SIN3A, SKIC8, SKP1, SLC12A2, SLC16A1, SLC19A1, SLC1A5, SLC25A1, SLC25A13, SLC25A24, SLC25A3, SLC25A4, SLC25A5, SLC25A6, SLC29A1, SLC30A1, SLC35B2, SLC38A2, SLC39A10, SLC39A6, SLC3A2, SLC44A1, SLC7A1, SLC7A2, SLC7A5, SLIRP, SLK, SMARCA4, SMARCA5, SMARCC1, SMARCC2, SMARCE1, SMC1A, SMC2, SMC3, SMC4, SMNDC1, SMU1, SNAP23, SNCA, SND1, SNRNP200, SNRNP27, SNRNP70, SNRPA1, SNRPC, SNRPD1, SNRPD2, SNU13, SNW1, SNX2, SNX5, SNX6, SOAT1, SORD, SORT1, SPC24, SPCS2, SPCS3, SPOUT1, SPRYD7, SPTAN1, SPTBN1, SRI, SRM, SRP14, SRP54, SRP68, SRP72, SRPK1, SRPRA, SRPRB, SRRM1, SRRM2, SRRT, SRSF1, SRSF11, SRSF3, SRSF4, SRSF6, SRSF7, SRSF9, SSB, SSRP1, STAG2, STAT1, STAU1, STIP1, STK26, STOM, STOML2, STRAP, STT3A, STUB1, STX12, STX4, STX6, STX7, STX8, SUB1, SUCLA2, SUCLG1, SUCLG2, SUGT1, SUPT16H, SUPT5H, SURF6, SYMPK, SYNCRIP, SYT1, SYT2, TAF15, TAGLN2, TALDO1, TARS1, TBCA, TBCB, TBCE, TBL3, TCEA1, TCEAL1, TCERG1, TCOF1, TCP1, TECR, TES, TFAM, TFRC, THOC2, THOC3, THOC5, THRAP3, THYN1, TIMCC, TIMM44, TIPRL, TKT, TLN1, TM9SF3, TM9SF4, TMED10, TMEM115, TMEM168, TMEM181, TMEM184C, TMEM222, TMEM263, TMEM43, TMEM59, TMEM87A, TMPO, TMX1, TMX3, TNFRSF10D, TNPO1, TOMM34, TOMM40, TOMM70, TOP1, TOP2A, TOP2B, TPD52L2, TPI1, TPM3, TPR, TPT1, TPX2, TRA2B, TRAP1, TRAPPC3, TRIM25, TRIM28, TRIM33, TRIR, TRMT10C, TRMT1L, TSFM, TSLIG3A, TSLIG3B, TSN, TSPAN3, TSPAN6, TSPAN9, TSR1, TTC4, TTLL12, TTYH3, TUBB, TUBB2B, TUBB4B, TUBB6, TUFM, TWF1, TXLNA, TXLNG, TXN, TXNDC17, TXNDC5, TXNL1, TXNRD1, TYMS, U2AF1, U2AF2, U2SURP, UBA1, UBA2, UBA6, UBAP2, UBAP2L, UBE2C, UBE2I, UBE2L3, UBE2M, UBE2V2, UBTF, UCHL1, UCHL3, UCHL5, UCK2, UFD1, UFM1, UHRF1, UMPS, UNC45A, UPF1, UQCRC1, UQCRC2, UQCRQ, USO1, USP10, USP14, USP39, USP5, USP7, UTP15, UTP18, UTP20, UTP3, UTP6, VAMP3, VAMP7, VANGL1, VAPA, VAPB, VARS1, VAT1, VBP1, VCL, VCP, VDAC1, VDAC2, VDAC3, VHL, VIM, VPS26A, VPS35, VRK1, VTA1, WARS1, WBP11, WDR1, WDR12, WDR3, WDR36, WDR43, WDR5, WDR75, WDR82, XPNPEP1, XPO1, XPO5, XPO7, XPOT, XRCC1, XRCC5, XRCC6, XRN2, YARS1, YARS2, YBX1, YKT6, YLPM1, YTHDF2, YWHAB, YWHAE, YWHAG, YWHAH, YWHAQ, YWHAZ, ZC3H11A, ZC3H15, ZC3H4, ZC3HAV1, ZFR, ZMPSTE24, ZNF207, ZNF512, ZRANB2, ZYX

Column: 41587_2023_2030_MOESM3_ESM.xlsx-Supp_Data_5__YnPal_KO-Unnamed_36
Genes (1483): AAMP, AARS1, AASDHPPT, ABCD3, ABCE1, ABCF1, ABCF2, ABHD17B, ACAA1, ACAA2, ACACA, ACAD9, ACADM, ACAT1, ACIN1, ACLY, ACO2, ACOT7, ACP1, ACSL3, ACTB, ACTN1, ACTN4, ACTR1A, ACTR2, ACTR3, ADAR, ADH5, ADK, ADRM1, ADSL, ADSS2, AFG3L2, AGK, AGL, AGPS, AHCY, AHNAK, AHSA1, AIFM1, AIMP1, AK1, AK2, AKAP12, AKR1A1, AKR1B1, ALDH18A1, ALDH1B1, ALDH1L2, ALDH2, ALDH7A1, ALDH9A1, ALDOA, AMOT, ANAPC7, ANLN, ANP32A, ANP32B, ANP32E, ANXA11, ANXA5, ANXA6, ANXA7, AP1AR, AP1B1, AP1G1, AP2A1, AP2A2, AP2B1, AP2M1, AP3B1, AP3D1, APEX1, API5, APMAP, APRT, ARCN1, ARF4, ARF6, ARHGDIA, ARL1, ARL13B, ARL15, ARL3, ARPC2, ARPC3, ARPC5, ASNS, ASS1, ATAD3A, ATG3, ATIC, ATP11B, ATP1A1, ATP1B3, ATP2A2, ATP5F1A, ATP5F1B, ATP5F1C, ATP5PB, ATP5PD, ATP5PO, ATP6V0A2, ATP6V1A, ATP6V1B2, ATXN10, ATXN2L, AUP1, B4GALT1, B4GAT1, BANF1, BAZ1A, BAZ1B, BCAP31, BCCIP, BCLAF1, BLMH, BLVRA, BMS1, BOP1, BPNT1, BRD2, BRIX1, BROX, BUB3, BYSL, BZW1, BZW2, C11orf98, C1QBP, CA2, CACYBP, CAD, CALD1, CALR, CAND1, CANX, CAP1, CAPN1, CAPN2, CAPRIN1, CAPZA1, CAPZB, CARS1, CAV1, CBR1, CBS, CBX1, CBX3, CBX5, CCAR1, CCAR2, CCDC22, CCDC47, CCNB1, CCT2, CCT3, CCT4, CCT5, CCT6A, CCT7, CCT8, CD151, CD276, CD2BP2, CD46, CD63, CD81, CD9, CD99, CDC123, CDC27, CDC37, CDC42, CDC5L, CDK5, CEBPZ, CFL1, CHCHD3, CHD1, CHD4, CHERP, CHORDC1, CIAPIN1, CISD2, CKAP2, CKAP4, CKAP5, CKB, CLASP2, CLCC1, CLGN, CLIC1, CLIC4, CLPB, CLTA, CLTC, CLUH, CMPK1, CNDP2, CNN3, CNOT1, CNOT9, COIL, COPA, COPB1, COPB2, COPE, COPG1, COPG2, COPS2, COPS3, COPS4, COPS5, COPZ1, CORO1C, COTL1, COX4I1, COX5B, COXFA4, CPD, CPNE3, CPSF3, CPSF6, CPT2, CRKL, CS, CSDE1, CSE1L, CSNK1A1, CSNK1G3, CSTB, CSTF2, CSTF2T, CSTF3, CTBP2, CTH, CTNNA1, CTNND1, CTPS1, CTR9, CTTN, CUL1, CUL3, CUL4B, CUL5, CXADR, CYB5B, CYB5R3, CYC1, CYCS, CYFIP1, CYP51A1, CYRIB, DAGLB, DAP3, DARS1, DARS2, DBN1, DBNL, DBT, DCD, DCPS, DDB1, DDX1, DDX10, DDX17, DDX18, DDX20, DDX21, DDX23, DDX24, DDX27, DDX39A, DDX39B, DDX42, DDX46, DDX5, DDX50, DDX52, DDX56, DDX6, DEGS1, DEK, DENR, DHCR7, DHFR, DHX15, DHX30, DHX36, DHX9, DIAPH1, DIMT1, DIS3, DKC1, DLAT, DLD, DLST, DNAJA1, DNAJA2, DNAJB1, DNAJC2, DNAJC5, DNAJC7, DNAJC9, DNM1L, DNM2, DNMT1, DNTTIP2, DRG1, DSC1, DSC2, DSG1, DSG2, DSP, DSTN, DTYMK, DUT, DYNC1H1, DYNC1I2, DYNC1LI1, DYNC1LI2, DYNLL1, EBAG9, EBNA1BP2, ECE1, ECHS1, ECI2, EDC4, EEF1A2, EEF1B2, EEF1D, EEF1G, EEF2, EFR3A, EFTUD2, EIF2A, EIF2AK2, EIF2B1, EIF2B3, EIF2S1, EIF2S2, EIF3A, EIF3B, EIF3D, EIF3E, EIF3F, EIF3G, EIF3H, EIF3I, EIF3J, EIF3K, EIF3L, EIF3M, EIF4A1, EIF4A3, EIF4E, EIF4G1, EIF4G2, EIF4H, EIF5, EIF5B, ELAC2, ELAVL1, ELOB, ELOC, ELP1, EMC1, ENO1, EPB41L2, EPB41L3, EPHX1, EPRS1, EPS15L1, ERGIC2, ERGIC3, ERH, ERLIN2, ERP29, ERP44, ESD, ESYT1, ETF1, ETFA, ETFB, EWSR1, EXOSC10, EXTL2, EZR, FABP5, FAF2, FAM120A, FAM162A, FANCD2, FANCI, FARSA, FARSB, FASN, FASTKD4, FAU, FBL, FDPS, FEN1, FERMT2, FH, FHL1, FIS1, FKBP10, FKBP1A, FKBP3, FKBP4, FKBP8, FLII, FLNA, FLNB, FLNC, FLOT1, FLOT2, FMR1, FSCN1, FTSJ3, FUBP1, FUBP3, FUS, FXR1, G3BP1, G3BP2, GABARAPL2, GALNT1, GALNT2, GANAB, GAPDH, GAPVD1, GAR1, GART, GATD3, GCN1, GDI1, GDI2, GEMIN5, GFM1, GFPT1, GGCT, GHITM, GIGYF2, GINS3, GLCE, GLG1, GLMN, GLO1, GLOD4, GLRX3, GLS, GLUL, GMFB, GMPS, GNA11, GNA13, GNAI2, GNAI3, GNAQ, GNAS, GNB1, GNL2, GNL3, GNPNAT1, GOLGA7, GOLGB1, GOLIM4, GORASP2, GOT1, GOT2, GPATCH4, GPI, GPM6A, GPS1, GRB2, GRPEL1, GSPT1, GSR, GSTM2, GSTM3, GSTO1, GSTP1, GTF2F1, GTF2I, GTF3C4, GTPBP1, GTPBP4, H1-0, H1-2, H3C15, H4C1, HACD3, HADH, HADHA, HADHB, HARS1, HAT1, HBS1L, HCCS, HCFC1, HDAC1, HDGF, HDGFL2, HDLBP, HEATR1, HELLS, HGS, HIBADH, HIBCH, HINT1, HK1, HK2, HLA-C, HM13, HMGB2, HMGB3, HMGCS1, HMOX2, HNRNPA0, HNRNPA2B1, HNRNPA3, HNRNPAB, HNRNPC, HNRNPD, HNRNPDL, HNRNPF, HNRNPH1, HNRNPH2, HNRNPH3, HNRNPK, HNRNPL, HNRNPM, HNRNPR, HNRNPU, HNRNPUL1, HP1BP3, HPRT1, HRAS, HSD17B10, HSD17B12, HSD17B4, HSDL2, HSP90AA1, HSP90AB1, HSP90B1, HSPA4, HSPA4L, HSPA5, HSPA8, HSPA9, HSPB1, HSPD1, HSPE1, HSPH1, HTATSF1, HYOU1, IARS1, IARS2, IDE, IDH1, IDH2, IDH3A, IDH3B, IDI1, IFNGR1, IGF2BP1, IGF2BP3, IGF2R, IK, ILF2, ILF3, IMMT, IMPDH1, IMPDH2, IPO5, IPO7, IPO9, IQGAP1, IRS4, ISYNA1, ITM2B, ITPA, JAM3, JUP, KARS1, KHDRBS1, KHSRP, KIAA0319L, KIAA2013, KIDINS220, KIF11, KIF2A, KIF5B, KLC1, KLC2, KPNA2, KPNA3, KPNA4, KPNB1, KPRP, KRR1, KTN1, LAMTOR1, LANCL1, LAP3, LARP1, LARP4, LARP4B, LARS1, LARS2, LAS1L, LASP1, LBR, LCP1, LDHA, LDHB, LETM1, LIG3, LIMA1, LLPH, LMBRD1, LMNA, LMNB1, LMNB2, LNPEP, LONP1, LRPPRC, LRRC40, LRRC47, LRRC59, LRRFIP1, LSM2, LSM6, LSR, LTA4H, LUC7L2, LUC7L3, LYN, MACROH2A1, MACROH2A2, MAGED2, MAN1B1, MAP2K2, MAP4, MAPK1, MAPRE1, MAPRE2, MARCKS, MARCKSL1, MAT2A, MAT2B, MATR3, MCAM, MCCC1, MCM2, MCM3, MCM4, MCM5, MCM6, MCM7, MCMBP, MCTS1, MDC1, MDH1, MDH2, MEPCE, MESD, METAP2, MGME1, MIA3, MIF, MKI67, MLEC, MORF4L2, MPI, MPST, MRE11, MRPL11, MRPL12, MRPL15, MRPL20, MRPL34, MRPL44, MRPL46, MRPS2, MRPS23, MRPS27, MRPS5, MRPS9, MRTO4, MSH2, MSH6, MSN, MTA1, MTA2, MTAP, MTCH2, MTDH, MTHFD1, MTHFD1L, MTPN, MTREX, MTX1, MTX2, MYBBP1A, MYEF2, MYH10, MYH9, MYL6, MYO1D, MYO6, NAA10, NAA15, NAA50, NACA, NAE1, NAMPT, NANS, NAP1L1, NAP1L4, NAPA, NARS1, NASP, NAT10, NAXE, NCAM1, NCAPD2, NCAPG, NCAPH, NCBP1, NCKAP1, NCSTN, NDST1, NDUFA5, NDUFA9, NDUFAF4, NDUFB10, NDUFB3, NDUFB9, NDUFS1, NDUFS2, NDUFS3, NDUFV1, NDUFV2, NELFB, NHLRC2, NIFK, NIP7, NKAP, NKRF, NLN, NMT1, NNT, NOC2L, NOC3L, NOL11, NOLC1, NOM1, NONO, NOP14, NOP16, NOP2, NOP56, NOP58, NOSIP, NPC1, NPEPPS, NPM1, NRAS, NSA2, NSDHL, NSF, NSUN2, NUCLEOLIN, NUDC, NUDCD2, NUDT21, NUDT5, NUMA1, NUP107, NUP133, NUP153, NUP155, NUP205, NUP210, NUP214, NUP50, NUP62, NUP85, NUP88, NUP93, NUP98, NUTF2, NXF1, OAT, OGA, OGDH, OGT, OLA1, OPA1, OSBP, OXSR1, P4HB, PA2G4, PABPC4, PABPN1, PACC1, PACSIN2, PAFAH1B1, PAG1, PAICS, PAIP1, PAK2, PALM, PAPOLA, PAPSS1, PARK7, PARP1, PBK, PC, PCBP1, PCBP2, PCCA, PCCB, PCK2, PCMT1, PCNA, PDCD11, PDCD6IP, PDHA1, PDHB, PDIA3, PDIA4, PDIA6, PDLIM1, PDLIM5, PDS5A, PDS5B, PEBP1, PEF1, PEPD, PES1, PFAS, PFDN2, PFDN5, PFKP, PFN1, PFN2, PGAM5, PGD, PGK1, PGM1, PGM2, PGM3, PGP, PGRMC1, PGRMC2, PHB1, PHF5A, PHF6, PHGDH, PI4K2A, PI4K2B, PIN1, PIN4, PIP4P1, PITPNB, PITRM1, PKM, PLAA, PLIN3, PLS3, PLSCR1, PLXNB2, PNN, PNP, PNPT1, PODXL, POLA1, POLD1, POLDIP3, POLE3, POLR1B, POLR2A, POLR2B, POP1, POR, PPA1, PPA2, PPAT, PPIA, PPIB, PPIE, PPIF, PPIH, PPIL4, PPM1G, PPME1, PPP1CA, PPP1CB, PPP1CC, PPP1R10, PPP1R12A, PPP2CA, PPP2R1A, PPP2R1B, PPP2R5D, PPP3R1, PPP4C, PPP5C, PPP6R3, PRDX1, PRDX2, PRDX3, PRDX4, PRDX5, PRDX6, PREP, PREPL, PRKAB1, PRKDC, PRMT1, PRMT5, PRP4K, PRPF19, PRPF3, PRPF38A, PRPF38B, PRPF4, PRPF40A, PRPF6, PRPF8, PRPS1, PRPSAP2, PRRC2C, PSAT1, PSIP1, PSMA1, PSMA2, PSMA3, PSMA4, PSMA5, PSMA6, PSMA7, PSMB1, PSMB3, PSMB5, PSMB7, PSMC1, PSMC2, PSMC3, PSMC4, PSMC5, PSMC6, PSMD1, PSMD10, PSMD11, PSMD12, PSMD13, PSMD14, PSMD2, PSMD3, PSMD4, PSMD6, PSMD7, PSMD8, PSME1, PSME2, PSME3, PSPC1, PTBP1, PTGES3, PTGFRN, PTK7, PTRH2, PTRHD1, PUF60, PUM3, PUS1, PUS7, PWP2, PYCR1, PYCR2, PYGB, PYGL, RAB10, RAB11FIP1, RAB14, RAB5C, RAB7A, RAB8A, RAC1, RACK1, RAD21, RAD23B, RAD50, RALY, RAN, RANBP1, RANBP2, RANGAP1, RAP1B, RAP2A, RAP2B, RAP2C, RARS1, RBBP4, RBBP7, RBM12, RBM14, RBM25, RBM26, RBM27, RBM28, RBM39, RBM8A, RCC1, RCC2, RCL1, RCN1, RDH11, RDX, RECQL, REEP5, RFC1, RFC2, RFC3, RFC4, RFC5, RFT1, RFX1, RHOA, RHOB, RIF1, RNASEH2B, RNF20, RNF40, RNH1, RO60, RP2, RPA1, RPA2, RPF2, RPL10A, RPL11, RPL12, RPL13, RPL14, RPL15, RPL18, RPL18A, RPL19, RPL21, RPL22, RPL23, RPL23A, RPL24, RPL27, RPL27A, RPL28, RPL29, RPL3, RPL30, RPL31, RPL32, RPL34, RPL35, RPL35A, RPL36, RPL36AL, RPL37A, RPL38, RPL4, RPL5, RPL6, RPL7, RPL7A, RPL7L1, RPL8, RPL9, RPLP1, RPN1, RPN2, RPRD1A, RPS11, RPS12, RPS13, RPS14, RPS15A, RPS16, RPS17, RPS18, RPS19, RPS2, RPS20, RPS21, RPS23, RPS24, RPS25, RPS27, RPS28, RPS3, RPS3A, RPS5, RPS6, RPS6KA3, RPS8, RPS9, RPSA, RRAS, RRAS2, RRBP1, RRM1, RRP1, RRP12, RRP1B, RSL1D1, RTCA, RTCB, RTF2, RTN4, RTRAF, RUVBL1, RUVBL2, S100A11, SACM1L, SAE1, SAFB, SAMHD1, SAMM50, SAP18, SARNP, SBDS, SCAMP1, SCAMP3, SCAMP4, SCARB1, SCARB2, SCARF2, SCD, SCFD1, SCP2, SCRIB, SCYL2, SDHA, SDHB, SEC13, SEC22B, SEC23A, SEC23IP, SEC31A, SEC61B, SEC61G, SEC62, SEC63, SERBP1, SERINC1, SERINC3, SERPINB6, SERPINH1, SF1, SF3A1, SF3A2, SF3A3, SF3B1, SF3B2, SF3B3, SF3B4, SF3B6, SFPQ, SFT2D3, SFXN1, SGTA, SH3GL1, SH3GLB1, SHMT2, SIN3A, SKIC8, SKP1, SLC12A2, SLC16A1, SLC19A1, SLC1A5, SLC25A1, SLC25A13, SLC25A24, SLC25A3, SLC25A4, SLC25A5, SLC25A6, SLC29A1, SLC30A1, SLC35B2, SLC38A2, SLC39A10, SLC39A6, SLC3A2, SLC44A1, SLC7A1, SLC7A2, SLC7A5, SLIRP, SLK, SMARCA4, SMARCA5, SMARCC1, SMARCC2, SMARCE1, SMC1A, SMC2, SMC3, SMC4, SMNDC1, SMU1, SNAP23, SNCA, SND1, SNRNP200, SNRNP27, SNRNP70, SNRPA1, SNRPC, SNRPD1, SNRPD2, SNU13, SNW1, SNX2, SNX5, SNX6, SOAT1, SORD, SORT1, SPC24, SPCS2, SPCS3, SPOUT1, SPRYD7, SPTAN1, SPTBN1, SRI, SRM, SRP14, SRP54, SRP68, SRP72, SRPK1, SRPRA, SRPRB, SRRM1, SRRM2, SRRT, SRSF1, SRSF11, SRSF3, SRSF4, SRSF5, SRSF6, SRSF7, SRSF9, SSB, SSRP1, STAG2, STARD3NL, STAT1, STAU1, STIP1, STK26, STOM, STOML2, STRAP, STT3A, STUB1, STX12, STX4, STX6, STX7, STX8, SUB1, SUCLA2, SUCLG1, SUCLG2, SUGT1, SUPT16H, SUPT5H, SURF6, SYMPK, SYNCRIP, SYT1, SYT2, TAF15, TAGLN2, TALDO1, TARS1, TBC1D4, TBCA, TBCB, TBCE, TBL3, TCEA1, TCEAL1, TCERG1, TCOF1, TCP1, TECR, TES, TFAM, TFRC, THOC2, THOC3, THOC5, THOP1, THRAP3, THYN1, TIAL1, TIMCC, TIMM44, TIMM50, TIPRL, TKT, TLN1, TM9SF3, TM9SF4, TMED10, TMEM115, TMEM168, TMEM181, TMEM184C, TMEM222, TMEM263, TMEM43, TMEM59, TMEM87A, TMPO, TMX1, TMX3, TNPO1, TOMM34, TOMM40, TOMM70, TOP1, TOP2A, TOP2B, TPD52L2, TPI1, TPM3, TPR, TPT1, TPX2, TRA2B, TRAP1, TRAPPC3, TRIM25, TRIM28, TRIM33, TRIR, TRMT10C, TRMT1L, TSFM, TSLIG3A, TSLIG3B, TSN, TSPAN3, TSPAN6, TSPAN9, TSR1, TTC4, TTLL12, TTYH3, TUBA1C, TUBB, TUBB2B, TUBB4B, TUBB6, TUFM, TWF1, TXLNA, TXLNG, TXN, TXNDC17, TXNDC5, TXNL1, TXNRD1, TYMS, U2AF1, U2AF2, U2SURP, UBA1, UBA2, UBA6, UBAP2, UBAP2L, UBE2C, UBE2I, UBE2L3, UBE2M, UBE2V2, UBTF, UCHL1, UCHL3, UCHL5, UCK2, UFD1, UFM1, UHRF1, UMPS, UNC45A, UPF1, UQCRC1, UQCRC2, UQCRQ, USO1, USP10, USP14, USP39, USP5, USP7, UTP15, UTP18, UTP20, UTP3, UTP6, VAMP3, VAMP4, VAMP7, VANGL1, VAPA, VAPB, VARS1, VAT1, VBP1, VCL, VCP, VDAC1, VDAC2, VDAC3, VHL, VIM, VPS26A, VPS35, VRK1, VTA1, WARS1, WBP11, WDR1, WDR12, WDR3, WDR36, WDR43, WDR5, WDR75, WDR82, XPNPEP1, XPO1, XPO5, XPOT, XRCC1, XRCC5, XRCC6, XRN2, YARS1, YARS2, YBX1, YKT6, YLPM1, YTHDF2, YWHAB, YWHAE, YWHAG, YWHAH, YWHAQ, YWHAZ, ZC3H11A, ZC3H15, ZC3H4, ZC3HAV1, ZFR, ZMPSTE24, ZNF207, ZNF512, ZRANB2, ZYX
